Paper: PMC9754000
Gene lists read by software from the paper's tables and supplementary files (Rummagene). Names were converted to human gene symbols, whatever the organism studied; row order is not kept.

Column: jci-132-158788.pdf-2-Locus
Genes (9): ACTR3C, ASGR1, ASGR2, DCBLD2, LY75, PLAU, PLAUR, POU3F1, ST3GAL4

Column: jci-132-158788-s008.pdf-1-Unnamed_3
Caption: Supplemental data
Genes (9): ASGR1, ASGR2, DCBLD2, LY75, MICA, PLAU, PLAUR, POU3F1, ST3GAL4
